Source: Rummagene, which extracts columns of genes from supplementary tables. Genes are given as human symbols even where the study used another organism, and not in the table's order.

Genes (61): ADA, AFF4, ACTG2, ADAMTS20, ABL2, AGR2, ACSL1, AFP, ADCY4, ACP1, ACAT2, ADCY1, ADCY7, ABCC5, ADCYAP1, ACTL6A, AADAT, AGPAT2, ABCA3, ADAMTS2, ACOT9, ADAM8, ACAD10, ADRA2A, GRK2, ADAM17, ACER2, GGACT, ADAMTS7, ABLIM2, ADRB1, ADAT1, AGA, ADARB2, AFTPH, ACCS, ACBD3, ADAMTS1, ABI1, ACVR2A, ABCC3, ACTR3B, ADM, AGT, ABCC1, AGPAT1, ABLIM3, ABI3, ABCB10, ADAMTS9, ADORA2A, ADNP2, ADAM19, ABCA5, AFAP1L1, AGBL5, ACP2, ABHD16B, AFF3, ADI1, AGPS
Column: ppat.1003002.s009.pdf-0-Unnamed_0
Caption: **Table S1**  List of genes that were differentially expressed during at least one time-point in prion infected versus mock-infected mice. The criteria to determine significance was an FDR<1% and a fold change of at least 2.5. Empty spaces reflect lack of signal for the indicated probe in control or infected sample.(PDF)  Click here for additional data file

Genes (65): ANK1, APOC3, AIFM2, ETNPPL, AHCTF1, AOC2, ALPK3, APOE, ARAP2, ALDH1A2, AP1G1, ANAPC16, AKAP10, APBB2, ALOX12B, AMIGO2, ARAP3, ANKRD44, APLF, ALS2, ALDH1B1, APOBEC1, APP, ANKRD26, ANKRD11, AKR1B10, AP3M2, ALDH16A1, ALDOC, AMZ1, ANXA6, AMPH, ANXA2, AQP4, ALDH1A1, AHDC1, ANXA4, AKT3, AP3M1, APH1B, APOD, ANXA5, ALAS2, AHCYL2, ALDH3B1, AK2, ANTXR2, AIF1, ANK2, APLN, AKAP8, APOC1, ALDH1L2, AHNAK, AMHR2, APBA1, ANXA3, ANTXR1, ANXA7, APOL2, APLNR, ANGPTL4, AP3S1, AKAP9, APOC2
Column: ppat.1003002.s009.pdf-1-AGTR1

Genes (67): ARPP19, B3GALT2, ATRNL1, BACH2, ATP5PB, ATMIN, ARHGEF3, ARPC1B, B2M, ARHGEF6, ARL6, ARHGEF2, ATIC, ATAT1, ARHGAP24, BACH1, ARHGAP6, ARMC9, ARFGEF2, ARL1, ARL4D, ATP4A, ATAD2, ARF3, ATP2B1, ASAH2, ATP2C2, ARHGAP9, ARHGAP26, ATP8A1, ATF2, ATG10, ASPA, BAD, B3GALNT1, AUH, ARHGDIB, ASPH, ARRB2, BACE2, B3GNT2, ARPP21, ATF5, ATP6V0A2, ATL2, ATM, ATOX1, ATE1, ARHGAP5, ATAD5, ASAP2, ATP13A3, B3GAT1, ARHGAP4, ATP2A1, ATP2C1, ARHGAP44, ASB11, ARID4A, ASXL2, ASPG, ARHGAP42, AUTS2, ARL4C, ATN1, ATF1, ATP1A1
Column: ppat.1003002.s009.pdf-2-ARC

Genes (65): BCLAF1, BMPER, BMP7, BFSP2, BMERB1, BCL2, RESF1, BORCS6, BCL2L2, BRDT, BRCA1, BDP1, BCL11A, C1orf159, FYB2, BBIP1, BUB3, BCL3, BCL2A1, BMPR2, FAAP100, BTG2, BMP2K, BIN1, BECN1, BPNT1, BAZ2A, BBS5, BMF, BCKDHB, BEND3, PLEKHS1, BTBD9, C1QA, BIRC6, C1GALT1, BLNK, VSIR, LURAP1, BLVRB, BEND6, BDNF, BBS1, BICD2, BTAF1, BIRC5, C19orf12, VPS35L, BHLHE22, KNOP1, BZW1, CLMB, BTK, BBC3, TIGAR, BYSL, THEMIS2, BLCAP, BMP6, HECTD4, ADGRB3, BLZF1, BTBD3, BATF3, BATF
Column: ppat.1003002.s009.pdf-3-BAG4

Genes (65): TMEM252, BNIP5, C1QC, CAB39, CAMKMT, CACNG5, CADPS2, DNAAF9, TCIM, BICDL1, CFAP20DC, KYAT1, CAMK1, CA5B, MCUB, CA13, CAV2, C4B, CBLN1, CCL13, CAMK2D, SAMTOR, C3, CAMK4, C21orf91, CACNA1E, CCBE1, CACNA1B, C7orf57, CCDC102A, CCDC88A, CAPN3, CAV1, CAPG, CBX8, CCL2, CALB2, CASP8, CCDC85A, CCKBR, CACNA2D1, CCHCR1, CACNG2, CBX3, TMA16, CARTPT, YAE1, C4orf33, CACNA1C, CASP12, PGCKA1, SLX4IP, CAPSL, C8orf34, C1QTNF5, CFAP45, CAP1, CCDC25, NAXD, CCDC80, CARD6, CANT1, TMEM242, CAMTA1, CALCRL
Column: ppat.1003002.s009.pdf-4-C1QB

Genes (62): CELSR3, CD63, CCR5, CCNJL, CDK18, CCR9, CCNL1, CD248, CD79B, CDC42EP5, CDH11, CDC40, CD68, CDC42EP4, CDS2, CD74, CDKN1C, CD9, CENPM, CENPA, CENPE, CCL5, CD44, CDC6, CDK12, CEBPB, AGAP1, CD14, CDC42EP1, CCNL2, CD37, TMEM121B, CDC20, CDC42, CCRL2, CCNG1, CDC42BPA, CCR6, CDKL5, CCND2, CD52, CDAN1, CDCA4, CDKN2AIP, CCNB1IP1, CDH7, CD300A, CEBPA, CD59, CD6, CD82, CCNI, CD48, CDK6, CDH20, CCND1, CELF2, CD1D, CD86, CDC42EP3, CCL4, CD5L
Column: ppat.1003002.s009.pdf-5-CCL3

Genes (63): CFI, CHST3, CLEC5A, CNTN1, CLTC, CHKA, CEP152, CLYBL, CMAS, CES5A, CMTM7, CHL1, CLEC7A, CHAT, HAUS2, CLU, CLN8, CNOT6, CLIC5, CLIP1, CHRNA1, CNN3, CHRNA7, CLIC6, CMTM8, CLDND1, CLDN23, CHRM1, CHPT1, CHRDL1, CFLAR, CNOT3, CNKSR3, CNOT10, CHTF8, CHD5, CIT, CLDN22, CHFR, CEP55, CHRM3, CLOCK, CNIH3, CHCHD5, CMBL, CMKLR1, CNGB1, CLEC10A, CHIC2, CLEC4A, CHMP6, CHID1, CHMP1B, CLEC1B, CLDN11, CHD1L, CHI3L1, CLVS1, CIDEA, CISH, CNTLN, CKLF, CITED4
Column: ppat.1003002.s009.pdf-6-CEP120

Genes (67): CRIM1, CRYBA4, CSE1L, CROT, COX6A2, CRYM, CPSF2, CREG1, CPT2, CPLX3, CST7, CCN2, CTNNBIP1, COL25A1, CSNK1G1, CPE, CRYAA, CSF1R, CTNND1, CPLX2, CTSH, COL16A1, CRABP1, CTNNA2, CPSF6, CRTAM, COL4A1, CRLS1, COL5A1, CP, CRLF1, COQ4, CREBL2, CSRP2, CPNE8, CSPG4, CRISPLD2, CPNE9, COL5A3, CSF2RA, CRIP3, COL1A1, CTH, CREB5, COL4A2, CSPP1, CREB3L2, CPNE5, CTSD, CTSC, CTBP2, CPNE2, CSTF1, CPNE4, COL6A3, COL18A1, CTR9, COPZ2, CRHR2, CTNNB1, CTSE, COBL, CPSF3, CTDSP1, CTF1, CRIP1, CSF2RB
Column: ppat.1003002.s009.pdf-7-CNTN4

Genes (64): DDC, CXCL16, CYP4X1, CCN1, DCUN1D3, DARS1, CYP1B1, DCN, CYP26B1, DAB1, DCLRE1A, CUX2, CXCL14, DEPTOR, DAB2, DDR1, CUL4B, CYTH4, DAAM1, DAPP1, CTSZ, DEF6, DCXR, DBI, DAP, CYP46A1, DDX1, DDX17, CYP51A1, DCLK1, DDIT4L, DCTD, DDX6, DCAF12, DENR, DDN, CXCL13, CXCL10, DDX50, DAGLA, CUL9, DDX31, DDHD2, DAG1, DFFA, CYP2D6, DCAF10, CYLD, DCC, CYP2J2, CYFIP2, CUTC, DCK, CTTNBP2, DEAF1, DACH1, DDX46, CX3CR1, DACT2, CYBA, D2HGDH, CYP4F12, CUL2, CYB5R4
Column: ppat.1003002.s009.pdf-8-CTSS

Genes (67): DTX4, DIO2, DSG2, DIDO1, DYNC2H1, DKKL1, DNAJB4, DHCR24, DUSP1, E2F3, DPPA2, DSP, DNAJC21, DOK1, DRD4, DROSHA, DOCK1, DUSP16, EBI3, DONSON, E2F1, DNMT3A, DUSP2, DUT, DMP1, DNM1L, DPYSL4, DYRK1A, DNAJC13, DNAJB5, DYNC1H1, DNAJC2, DNALI1, DPM1, DNASE1L1, DNAJC24, DSTN, DLGAP2, DLL1, DRAM2, DUSP26, DUSP4, DGKH, DNAJC28, DLG2, EARS2, DNAJC19, DOCK4, DOCK11, DRP2, EBF3, DNAJC1, DNAJC18, DRD5, DRD2, DPYD, DLG1, DRAM1, DNAL1, DNAJB9, DNAH6, DYRK1B, DMRT2, DMXL2, DR1, DGKB, E2F5
Column: ppat.1003002.s009.pdf-9-DFNB31

Genes (65): ENTPD3, ELMO2, AGO1, ERAL1, EDA, EDNRB, EPHA3, ENO3, EFEMP2, ENOX1, EGFR, EIF2S3, ELOVL1, EMP3, EFNB2, EGR4, EFNA5, EML5, EIF3J, EIF4G2, EPHB1, EML1, ENTPD7, EMP1, EIF3A, EEPD1, MICU2, ENC1, EFR3A, EGR1, EGF, EPHA5, DRC8, EIF3E, EFR3B, EIF2AK4, ELMO1, EIF4A1, EHD4, ELF1, EIF6, ELAVL2, ELK3, EEA1, ENTPD4, ENPP1, EIF2AK2, EEF1D, EMX2, EMB, ELOVL7, ENTPD2, EPC1, EPB41L2, EIF4EBP1, ELMOD1, ELL2, EFS, EPHB2, EIF3D, EIF2AK1, ADGRE1, EMID1, EGR2, EML6
Column: ppat.1003002.s009.pdf-10-ECHDC3

Genes (66): BRINP2, EXD1, EXOC2, ETFDH, FBXO21, OTULINL, FAM185A, CYRIB, TENT5A, GASK1B, AMER1, FBXO22, TAFA1, EZH2, F2R, FANCD2, FASLG, FADD, EVPL, FANCB, ERCC6, FAIM, ETV6, STRIP2, GAREM1, FAM184B, FANCA, FBLN2, FAS, TAFA2, MINDY3, BRINP3, ERC2, ERF, FABP7, ERBB3, FBXL18, FBXL7, FAM120B, FAT3, FAM81A, ARB2A, IFI27L2, FAM135A, FAR1, EXOSC3, EVA1A, EVI5L, F3, FASTK, FAM114A1, F11R, FAT4, FAM53B, FAM13C, FBRS, ESCO1, FAM78B, PHETA1, FARP1, EXOC5, RIPOR2, FBLN5, FBN2, FAM13B, FAM107B
Column: ppat.1003002.s009.pdf-11-ERBB2IP

Genes (66): FUT8, FLNC, FZD4, FRMD5, FRAS1, FMNL2, FCGR3A, FTO, FGF5, VEGFD, FSTL5, FHDC1, FOXC2, FGF19, FOXN3, FDX1, FCGRT, FLVCR1, FOS, FHOD1, FPGS, FLT1, FBXW8, FECH, G2E3, FGFR2, FYB1, FES, FMNL3, FOSB, FEM1C, FKBP5, FXYD1, FBXO4, FKTN, G3BP1, FGFRL1, FNTB, FKBP15, FCGR2B, FKBP10, FGF13, FCGR2A, FOSL2, FOXP2, FGD2, FUBP1, FGF10, FGF11, FGD6, FXYD6, FZD10, FCER1G, FXYD5, FRRS1, FCGR1A, FZD9, FLT3LG, FRZB, FOXO1, FGF9, FYCO1, FLRT3, FGD4, FCHO2, FOXF2
Column: ppat.1003002.s009.pdf-12-FBXO3

Genes (67): GMFB, GNG11, GADD45B, GALNT11, GABRG3, GCC2, GATA2, GHR, GJB6, GABRA2, GBF1, GJB2, GFAP, GALNT12, GFRA1, GLIPR2, GJA3, GOLGA3, GGTA1, GABRA1, GALNT13, GAD2, GGT5, GLRX2, GARNL3, GALNT3, GOLGA5, GNAZ, GABPA, GALNT14, GADD45G, GALNT6, GALNT15, GABRA5, GEN1, GATA6, GALT, GOLGB1, GATM, GOLPH3, GABRA4, GALK2, GABRR1, GCNT2, GMFG, GLI3, GAL3ST1, GLS, GFM1, GLA, GALC, GCNT1, GOLGA7, GALNT1, GJA5, GALNT18, GADD45GIP1, GALNT10, GCN1, GNB1, GNS, GABBR1, GLMN, GNAI1, GIGYF1, GABRA3, GABRG2
Column: ppat.1003002.s009.pdf-13-G3BP2

Genes (66): ADGRG1, GPR85, GRK6, H1-10, HAPLN1, GORAB, GRK5, GPR156, GUSB, HBEGF, GSG1L, GPX3, GRM5, GSTK1, GRIN2B, GRB7, GPR39, GRIN1, GRIA2, GPR37L1, GPR84, ADGRA2, GRIK4, GRIA4, H6PD, GRID1, GRK4, GPR6, GRAMD2B, GSK3A, GPSM3, GRIP1, GSDMD, GPR88, GPC5, GSDMA, GPRC5C, GPR108, HADH, GZMM, GPR26, HAS3, HAO1, GREB1L, GPR160, GSR, GRAP, GPAT2, GSTM5, GTF2IRD1, GPR179, ADGRV1, GSN, GTF3C4, GUCY1A1, GRIA3, GPNMB, GPM6B, GPCPD1, GREM1, HAS1, GPR4, QTMAN, GPR37, ADGRG2, GPR17
Column: ppat.1003002.s009.pdf-14-GOPC

Genes (65): HCLS1, HLA-DMB, HLA-C, HTATIP2, HIP1, HELQ, HOMER1, HLA-DOA, HSPB3, HEXB, HSPB1, HSPA12A, HSPB6, HFE, HDAC9, HECW1, HMGXB4, HLA-G, HTR3A, HDAC8, HCFC2, HSD3B7, HMCN1, HJURP, HCST, HDC, HERC1, HMGA2, HNRNPDL, HEATR3, HIVEP3, HECTD2, HMGCR, HNRNPC, HLA-B, HCK, HSPB2, HSPA2, HS3ST3B1, HMMR, HPS3, HS1BP3, HGF, HDAC7, HSPB8, HSP90B1, HSPA9, HNRNPAB, HHEX, HCRTR2, HTR6, HEG1, HELB, HHAT, HNRNPR, HLA-DQB1, HPS6, HK2, HCN3, HS3ST1, HLA-E, HS2ST1, HDX, HECW2, HOXA7
Column: ppat.1003002.s009.pdf-15-HCFC1

Genes (65): IL15RA, IL33, IPMK, IL3RA, HYI, IFI27L2, ICAM2, IDH2, IFITM2, IFT140, INHA, ICAM1, INHBA, IER2, IGFBPL1, IRF5, IGF1, IGF1R, IL4R, IL10RA, IL2RA, IL10RB, IL4I1, IARS2, HYAL3, INPP5K, IRF8, IFIH1, IQGAP3, HYOU1, IGFBP2, IL16, IPO5, IL18BP, IL20RA, INPP5D, IRF9, INTS3, IGSF6, IL1RAP, IGFBP3, IL17F, IFITM3, IFI30, HUWE1, IGF2, IP6K1, ID3, INSIG1, IL20RB, IL11RA, IRF1, IFIT3, ID1, IGFBP5, PATJ, IDH3A, IFNGR1, ID2, INSM1, IGFBP6, IGSF3, IER3, IQGAP1, IRAK1
Column: ppat.1003002.s009.pdf-16-HUS1

Genes (64): KCTD7, CEP162, ITGB4, ITGA4, ISG15, JTB, KCNF1, ITGA7, ITIH3, GSE1, KCNC1, KCNT2, KDR, ITGB2, ELAPOR1, EMC1, TMEM131L, ITIH5, KATNAL2, CEP126, KCNJ12, KIF1C, KHDRBS2, KDM5B, JMJD7-PLA2G4B, ITGB1, KDM6B, ZSWIM8, ITGA3, JUN, SUSD6, ITGB3, PCLAF, KCNH1, KCNJ16, KATNAL1, KIAA1958, ITGB5, BLTP1, KCNK6, KIAA0319, KDM2B, ECPAS, KCNG2, ISLR, JMY, TRMT9B, CEMIP, ISL1, KCNH3, ITGAX, KAZN, JUND, KDM7A, ISOC1, KIF1B, KCNJ3, ITPR3, JAKMIP2, JAK3, KDM2A, ICE1, KCNMA1, ITGA9
Column: ppat.1003002.s009.pdf-17-IRGM

Genes (65): LAIR1, KLF3, LIN28B, LCAT, LGALS3BP, LIN7A, KIFC3, LAMP2, LAMA3, LMAN2, LARS1, KIFAP3, LIME1, LIMA1, LIMK1, KLHL42, LIG3, KIT, LMNB1, KLK7, LINGO2, P3H4, KLK9, KRIT1, KREMEN1, KLF13, LAMA5, KIF2A, LDLR, KLHL21, LGI4, LDB2, KPNA3, KIF5C, KLC2, LASP1, LAG3, LDLRAP1, LGR5, LCP1, KRT79, LEFTY1, KPNB1, LMCD1, LAT2, LANCL1, LANCL2, KLK6, LITAF, LIMD1, LHX9, LGALS3, LGALS1, KRR1, LAPTM5, LARP4, LGI1, LAMB2, KPNA4, LIMS2, KRT2, KLF4, LGALS4, LIPE, KRAS
Column: ppat.1003002.s009.pdf-18-KIF26B

Genes (62): LPIN2, MAL2, LY6E, LRCH1, LMO4, MAGI2, LTBR, MAN2B1, MAGT1, LRP8, LY86, MAFB, MAP2K6, LTBP3, ADGRL2, LYL1, LPL, LZTS1, MAF, MAP3K1, LPGAT1, LPXN, LRRC46, MAFF, MAD2L1, LTN1, LMO3, LYN, LRP2, ADGRL1, LRIG2, LPP, LRRC7, LSS, MAML1, MAN2A2, LRRK2, MAP1B, LPAR4, LRIG3, MADD, MAP2, MAP2K1, MAEL, MAN2B2, LRRN3, MAOB, LRRC28, MAMDC2, LMTK2, MAFG, LPAR6, LRRC15, LYVE1, LY96, LTC4S, LRRN4, LUC7L, LTK, MAP3K14, LPCAT2, LRRTM3
Column: ppat.1003002.s009.pdf-19-LMNB2

Genes (67): MED22, MBOAT1, MID1, MFAP3, MET, ETFBKMT, MAP4K5, MDGA2, MIER1, AFDN, MCM6, MED13L, MGST1, MARCHF6, MIB1, METTL5, MEF2C, MMD, MELTF, MEGF6, MAVS, MAZ, MAP4K3, MED13, MGST3, MICAL1, MELK, MAPK7, MBP, MAST4, MAPK8, ME1, MBD1, MASP2, MARK1, MCM8, MLC1, MLXIP, MFN1, MCM2, MAP7, MGAT4A, MICALL1, MB, MAP3K9, MEGF9, OGA, MICALL2, MAPK1IP1L, MFSD8, MAS1, MITD1, MLXIPL, MIA, MDM4, MITF, MCL1, MB21D2, MEF2B, MAPK6, MBNL1, MDH1, MGP, MAPKAPK2, MCTP1, MED7, MRTFB
Column: ppat.1003002.s009.pdf-20-MAP3K2

Genes (66): MPP1, MTA1, MPDZ, MUC1, NAPA, MYH2, MYO1F, MYSM1, MXRA8, MYO1B, MTM1, MTMR10, MMP2, MTSS2, MRPS2, MRI1, MX1, MYOD1, MXD3, NANS, NAPRT, MRGPRF, MTSS1, MTRR, MRPL15, MYL12B, MPEG1, MYB, MT1F, MTHFSD, NAA30, MYCN, MYOM1, MYF6, MTMR12, MYOM2, MRC2, MTMR11, MPHOSPH9, MORC3, MTUS1, MYH3, NAP1L3, MUTYH, MYL6B, MT1E, MR1, BRD2, MTDH, MSI2, MYO6, MYO5A, MOBP, MYO9A, NAB2, MTPN, MYH6, MPP7, MOGAT1, NAPG, MTA2, MYO3B, MMP9, MYBPC3, MSN, MSH3
Column: ppat.1003002.s009.pdf-21-MMP15

Genes (65): NECAB2, NETO2, NPC2, NEFM, NDST3, NEUROD6, NCF2, NFU1, NPR2, NR2E1, NOTCH4, NOXO1, NDUFAF4, NES, NDST1, NKX6-2, NPHP3, NCOA3, NCAM1, NPAS1, NEDD9, NKAIN2, NEU2, NDOR1, NPY2R, NEDD4L, NHLH1, NCAPH2, NFKB2, NBEAL1, NME7, NOTCH3, NPAS4, NPRL3, NMI, NFASC, NFIA, NCK1, NFATC3, NFIC, NDRG3, NDRG2, NCOR1, NEK4, NFATC2, NDUFAB1, NR2C1, NAV3, NOP56, NPPC, NFS1, NETO1, NFIL3, NNAT, NCALD, NPB, NEFL, NCKAP1L, NFE2L2, NEK1, NLRP10, NOL6, NCF4, NPY5R, NIPA1
Column: ppat.1003002.s009.pdf-22-Nav2

Genes (65): NRXN3, OGG1, P2RY13, NT5C2, NUP205, OTOF, NXN, P2RX7, PADI4, NRCAM, NTRK3, NTF3, PAM, OAS1, OSBPL11, NRIP1, NTNG1, ODF2L, P2RY2, NUCKS1, NRXN1, NUPR1, NUAK2, PAK3, OPLAH, NXNL2, OTUB1, P2RY1, OPN4, OLFML3, OPRM1, OTOR, OSMR, NSUN6, OCRL, OGN, OTOS, NUFIP2, NUP160, PAG1, NTM, NR4A1, HMGN5, NVL, PACSIN3, NABP1, OLFML2B, PAK4, PAK2, OXR1, NRG1, ORC4, NUMB, NUDCD1, PADI2, NRAS, NUAK1, NSDHL, NUP155, OSBPL3, NRP1, NTRK2, NRARP, NR4A2, P2RY6
Column: ppat.1003002.s009.pdf-23-NR2F2

Genes (64): PDP1, PFDN2, PCDH9, PEBP1, PES1, PDE1A, PDZD2, PDLIM2, PDGFRA, PDE12, PBX3, PELP1, PCDH1, PDCD11, PEX13, PDE6G, PARD3, PCYT1B, PER2, PARP14, PAX6, PDXK, PARP3, PBX1, PEMT, PANK3, PCP4, PEX14, PEX1, PAOX, PFKFB4, PDE6H, NHERF4, CPQ, PANK2, PDE4DIP, PDCD1, PARD6G, PEX5L, PFKFB3, PENK, PCDH17, PARVG, PBXIP1, PDE2A, PDE10A, PDSS1, PCSK1, PERP, PCBP1, PELI2, PCBP2, PDIA5, PDYN, PELI1, PDE4A, PER1, PDGFC, PCM1, PARP9, PDHA1, PDLIM4, PCGF5, PGD
Column: ppat.1003002.s009.pdf-24-PANK1

Genes (62): PIK3CD, PLSCR1, PNOC, PLCG1, PLK3, PGM5, PHTF2, PHF20L1, PHC3, PLXNA2, PLP1, PGRMC2, PKIB, PLEKHA6, PLOD1, PIAS1, PLA2G2F, PLEKHG3, PIGG, PHYHD1, PNMT, PLAA, PNPLA2, PHACTR1, PIK3IP1, PGM2L1, PHKA1, PIN1, PIK3R1, PLCG2, PLD4, PLXDC2, PLEKHA3, PLEKHA5, PITPNC1, PLAGL1, PGM3, PLAAT3, PKM, PMCH, PNN, PLXDC1, PLSCR2, PLA2G4C, PLIN1, PKP3, PLEC, PKD2L2, PHF21A, PLA2G5, PLCB1, PLAUR, PLXNB1, PLCE1, PMS2, PLIN2, PKN2, PHF14, PIK3C2G, PHKA2, PIKFYVE, PLCZ1
Column: ppat.1003002.s009.pdf-25-PGDS

Genes (63): POLG2, POLL, POLRMT, PPM1L, PPHLN1, PRKACB, PRDX6, PROCR, PROP1, PPP3R1, PPP1R12B, POLR2A, PRCP, CAVIN3, PRIM1, PLPP4, POLR3E, POLR2I, PRICKLE1, PRELP, PPP5C, PPTC7, PPARG, POLK, PPP2R3A, PRR13, PPM1D, PPIC, PRPF40A, PRKCA, PRKAR2A, PPP1R3C, PRKCE, PPM1H, PRMT3, PLPBP, POLR1E, POLR3A, PPARGC1B, PRKAA2, PPP1R14A, PROS1, PRKCD, POPDC2, POLM, POLE, PRKAR2B, POLI, PRIM2, PRP4K, PON3, PPFIBP2, POLR3K, POLR3H, PPP2R2B, PRKCQ, PPP6R1, POLR3F, PPP2R1B, POLH, PRKG1, PRDM2, PRKD3
Column: ppat.1003002.s009.pdf-26-POFUT1

Genes (65): RAB28, PRTG, PRRX2, PSMF1, RANBP17, RAB22A, PSME4, PSMA6, PTPN21, PTDSS2, PSMB8, RALGAPA1, RALGPS1, RAP2B, PWP1, PSMD7, PUS10, RAP1GAP2, PTPN6, RANBP3, PSD3, PSMC3IP, PTPRR, RAB40B, RAPGEF3, HACD4, RAB11FIP4, PTCHD1, PSMA8, RABIF, QRICH1, PTPN5, PYCARD, RAB32, PRRX1, PTGR1, PTGES, R3HDM1, PSMB11, PTH1R, PUS3, RALY, PRRC2C, PRR16, PSPC1, PTPRC, RAC1, QRFPR, RAB3D, RAB27A, PRR5L, RAB1A, PTHLH, PTGDS, PTBP1, RAB23, PSMC5, PSMB9, PXDN, RAB29, PTGS2, RAC2, CYTH4, NECTIN3, RAB3C
Column: ppat.1003002.s009.pdf-27-PRR15L

Genes (64): RNF144B, RARRES1, RARRES2, RFFL, RECQL, RASL12, RB1CC1, RGS3, RHOC, RNF128, RDH5, DROSHA, RNF122, RBFOX2, RGS14, RASIP1, RBP1, REST, RDH10, RBBP4, RBP4, RCAN1, RHPN2, RNF141, RLBP1, RGS6, RGS9, RHOBTB1, RHOG, RGMA, RHOJ, RGMB, RHOH, RASGEF1B, RASSF2, RBMS3, RNF130, RHOT1, RIF1, RND1, RNF135, RINT1, RBMX, RCOR1, RCSD1, RHOD, REN, RIN2, RASD2, RASGRF2, RMND1, RELN, RETSAT, RFX3, RENBP, RASA2, RNF111, RNF121, RASGRP3, RND3, RBM8A, RIMS2, REV3L, RARB
Column: ppat.1003002.s009.pdf-28-RAPGEF6

Genes (66): SEC63, RPL39L, SCGB3A1, RPS21, RRP8, SCPEP1, SAMD4A, RUNX2, S100A10, SDC4, RPL7A, RSPO1, ROBO1, S100A4, RTP4, SCARA3, SAV1, RNF2, RPS6KB1, RXRA, SCN1A, SBNO2, RRBP1, RP2, RTN4R, RNLS, RRAD, SCIN, SAP18, SEC23IP, SATB1, RRAS2, RNF38, RPS6KC1, RPL37, SDSL, S1PR3, S100A13, SCAMP5, RRN3, SDF4, SAP130, RSRC2, S100A3, RNF41, ROBO3, SCAMP1, SAG, S100A16, RNF213, RXRG, S100A11, RNF4, RSPO2, RTN4, S100A6, S100B, SATB2, RPH3A, RPRM, SCAPER, RRP1B, SCRG1, SAMSN1, S100A1, CAVIN2
Column: ppat.1003002.s009.pdf-29-RNF185

Genes (67): SFTPC, SERPINA1, SFRP4, SELPLG, SEPTIN11, SFT2D2, SERBP1, SETD3, SLAMF9, SHROOM2, SERTAD4, SH3GL2, SLC14A1, SF3B3, SLC15A2, SLC12A7, SETD5, SEMA3G, SELENBP1, SEMA3C, SKAP1, SELENOP, SH3PXD2B, SH3RF1, SIK1, SGSH, SGCZ, SERPINH1, SET, SLC11A2, SGTB, SLC12A4, KMT5A, SKI, SH3BP1, SERPINF1, SEPTIN8, SHCBP1, SH3TC1, SH3D19, SHANK2, SETBP1, SESTD1, SIPA1L3, SERTAD1, SEMA5A, SFMBT1, SERPINA9, SELENOT, SFXN1, SESN3, SHMT1, SIPA1L1, SFSWAP, SH3KBP1, SERPINF2, SLC11A1, SERPING1, SLA, SEL1L, SEPTIN7, SIRT1, SIVA1, SGPL1, SH3BGRL, SEPTIN6, SH3GL3
Column: ppat.1003002.s009.pdf-30-SECISBP2

Genes (63): SLC22A1, SLC6A15, SLC22A4, SLC38A1, SLC6A13, SLC22A15, SMC6, SMURF1, SLC35D1, SMNDC1, SMTNL2, SMG6, SLC27A3, SLCO1A2, SLCO3A1, SLC1A2, SLC2A4, SLC39A12, SLC35D3, SLC25A17, SLCO4A1, SLC17A2, SLC1A4, SNTG2, SLC2A5, SLC6A9, SLC22A2, SLC17A5, SLC39A14, SLC31A2, SLPI, SNAP25, SMPD3, SNX8, SMG7, SMPD2, SLC16A9, SNX16, SLC7A1, SLC27A2, SLC26A3, SLC35F3, SMS, SLIT2, SLC27A5, SLC47A1, SLC8A3, SNX33, SLMAP, SMUG1, SLC7A7, SLC18A2, SMARCA5, SLC46A1, SNCA, SLC7A3, SMAD3, PPP4R3A, SLCO2B1, SLCO2A1, SMOC2, SNX7, SLC4A10
Column: ppat.1003002.s009.pdf-31-SLC16A1

Genes (64): STX5, SPOCK1, STC1, DENND2B, SORCS2, SPP1, SPOCK3, SOX10, STAM, SOX15, SPTLC2, SRCAP, SRPK3, STRN, STAT5B, SOX9, SPINT2, SPRY4, SOX14, SOX11, SRL, SPTBN1, STAT1, SOS1, STRADA, SSBP1, SOSTDC1, ST18, SSTR2, SOCS6, SOCS3, STAR, STBD1, SPON1, SRPRA, STK35, STAP2, SQOR, SOCS2, SOX21, SOCS4, SRD5A1, SPRED1, AFG2A, STX16, SPSB2, ST8SIA6, ST14, SP110, SREBF1, STT3B, SREK1, STRBP, SP4, STEAP3, STX3, SRGAP1, ST6GALNAC2, SRGN, STAT3, SPARC, SSX2IP, SPPL2A, STARD8
Column: ppat.1003002.s009.pdf-32-SOAT1

Genes (64): TGIF2, SYNE1, TBC1D2, SUPT3H, TASP1, TDRD5, TEK, TAGLN, TBXAS1, SYT4, TANC1, THAP2, TCF12, TBC1D4, SULT6B1, TAC1, SYT17, SYPL1, TARDBP, TFRC, TIAM2, TGFB1, TIA1, SYNJ2, SULT1A1, TGFBR1, SYCE2, THRB, TFDP2, TBX1, TCF7L2, TH, TDP2, SYNE2, TAS1R1, TAF9B, THRAP3, THSD7B, SYNGR2, THPO, SYK, TGM2, TCP1, SYNPO, SUSD3, THBS2, SYP, THBS4, TGFBRAP1, SYNCRIP, THBD, TBPL1, KMT5B, SUV39H2, TGM1, TFAP4, THOC2, SYT10, SV2B, TGFBR2, TDG, TF, SYNGR1, TIAM1
Column: ppat.1003002.s009.pdf-33-SULF1

Genes (64): TNIK, PEDS1, TNS1, TIPE2, TM4SF1, TIMP1, STING1, TRAF5, TMC6, TOR3A, TNS3, TRAPPC8, TLR7, TRAF3IP3, TPM1, TM6SF1, TIFA, TMBIM4, TPPP, TIMP2, TNFAIP2, TOM1L2, TREM2, TOMM34, TNNI2, TMEM63A, MACO1, TMEM163, TMLHE, TMTC2, TMCC3, TLE3, TMEM158, TNKS, TMTC1, TLE6, TNFRSF9, TIMM17B, TRA2A, TMEM176B, TMEM132D, TMOD2, TNFRSF21, TLR2, TRAF4, TPP2, TMPRSS6, TMEM86A, TOMM70, TLN1, TM4SF5, TRDMT1, TMEM51, TMX4, TIMP4, TPPP3, TIRAP, TLR1, TP73, TMEM47, TNXB, TPMT, TPD52L2, TMX1
Column: ppat.1003002.s009.pdf-34-TICAM1

Genes (63): UBE2J2, TRMT6, TSPAN4, TTC7A, TULP1, TYRO3, TRPM3, TSPAN15, TRIP4, UBE2I, UBE2W, TYROBP, TRIM7, TTF1, TSPAN9, TTC9C, UBA5, TRPS1, TUBA1C, TUSC3, TXNRD2, U2AF1, UBE2E2, TRIM68, TUBB2B, TSHZ3, TRIB1, UBE2N, TSPAN2, TUBB6, UBE2D1, TRPC4, UBE2T, TSC1, TYMS, TTBK2, TRIP13, RO60, TRIM25, TWIST2, TTC38, UBAP2L, TRHDE, UBE2E1, TSPEAR, TTLL7, TSN, TRIP6, TYW2, UBR2, UBE2V2, TXNDC9, TWF1, UBE3A, TRERF1, TSPO, TUBGCP4, TRIM37, TSC22D4, TTF2, TRMT1L, UBE2D2, TSPAN18
Column: ppat.1003002.s009.pdf-35-TREML1

Genes (66): USP39, UCP2, USP36, USP13, NSD3, VAPB, WARS2, UPF2, UNC45B, VCAM1, WDR11, USP47, UST, WDFY3, VARS2, WASF2, WFDC5, VANGL2, VPS35, VAMP8, UTP18, VPS13A, VEGFB, USP46, VSNL1, VSX2, VCL, UMPS, UQCRQ, WDR59, WIF1, USO1, VAMP7, VTI1A, UTP23, VPS36, WDR33, UNC93B1, USH1C, VWF, WBP4, VANGL1, WDR20, WAPL, UGT2B10, WDR70, WASF3, USP53, USP15, USP25, GALNT17, USP32, VEGFA, VIM, WDR37, USP45, VAV1, VWA3B, UCHL3, VAT1L, UPF3B, WDR77, NSD2, WDR12, VTA1, USP33
Column: ppat.1003002.s009.pdf-36-UBR3

Genes (62): ZBTB10, ZFYVE26, ZFC3H1, ZIC1, ZDHHC21, ZNF469, WNT3A, ZCCHC7, ZBTB20, ZBTB43, ZNF385B, WRN, WSCD2, ZWINT, YARS2, ZFR, ZNF652, ZAP70, ZNF317, ZKSCAN5, ZFP69, YWHAG, ZNF205, ZMAT1, ZMYM2, CCN5, YTHDC2, ZKSCAN2, ZBTB5, ZC3H12C, ZNHIT6, ZEB2, ZNFX1, ZNF536, ZCCHC8, YLPM1, ZNF202, ZNRF3, TUT4, ZNF593, ZNF169, WWOX, XRN1, WNK1, ZNF451, ZNF175, ZBTB7A, ZFHX3, ZFP91, XRCC2, WNT4, ZWILCH, YY1, ZKSCAN1, WWP1, XDH, ZNF668, ZFPM1, ZNF276, YEATS2, ZBTB12, ZNF667
Column: ppat.1003002.s009.pdf-37-WISP1

Genes (21): BAD, MYO6, RASGRF2, MEF2D, EGR2, RAC1, PIKFYVE, DAB2, RCAN1, SLC6A13, CREB1, HOMER1, TRIB1, MCL1, WASF2, DOCK1, DROSHA, HDAC9, GRIN2B, MYO5A, PPP3CA
Column: ppat.1003002.pdf-0-Gene_ID

Paper: PMC3493483
